Paper: PMC5895374
Source: Rummagene, which extracts columns of genes from supplementary tables. Genes are given as human symbols even where the study used another organism, and not in the table's order.

Column: medi-97-e9832-s001.xlsx-GSE28829_DEGs-Unnamed_0
Caption: Supplemental Digital Content
Genes (451): ABCB9, ABCC9, ABCD3, ACTN4, ACTR3B, ADAMTS9, ADGRA3, AGO2, AGTRAP, AK9, AKAP12, ALOX15B, AMN, ANAPC5, ANLN, ANO1, APOBEC4, APOL6, ARF1, ARHGAP5, ARHGDIB, ARIH1, ARL11, ARMC10, ARMC8, ARMCX4, ASAH1, ASCC1, ATG10, ATL2, ATOH8, ATP10A, ATP13A4, ATP6V0B, ATP6V0D2, ATP6V1C2, ATP6V1H, ATRNL1, B3GALNT2, B3GNT7, BCL2L11, BDH1, BICD1, BLTP3B, BPNT1, BRSK1, BTG3, BTNL9, C16orf54, C18orf32, C2, C22orf15, C22orf39, C5orf24, C6orf141, C8orf34, C8orf88, CACNG5, CAP1, CARD16, CARD8, CBFA2T2, CCL5, CD200R1, CD300LF, CD74, CD79A, CD80, CDH19, CDK8, CDKN3, CELF2, CEP120, CEP70, CFI, CHD2, CHML, CLCC1, CLDND1, CLEC4G, CLEC7A, CLIP1, CLN6, CMTM4, CMTM6, CMTM7, CNOT7, CNOT9, CNTN1, COL1A1, CORO6, COTL1, COX4I1, CP, CRYZL1, CSRP1, CT83, CTDNEP1, CTNNA1, CWC27, CYP4B1, DCAF8L2, DDX6, DESI2, DIP2C, DNAJB9, DNAJC5B, DNASE1L3, DOCK4, DSP, DUSP19, DYNLT5, ECM2, EDIL3, EDN1, EEF1A1, EIF4A2, EIF4G2, EPHA8, ERC1, ESYT2, EVC2, EXOC3L2, EYA4, FAM13A, FAM161A, FAM185A, FAM76B, FAT3, FBLIM1, FBXO28, FBXO8, FCER1G, FCRL2, FGD6, FGF1, FGF7, FGFR1OP2, FHL5, FILIP1, FILIP1L, FLVCR2, FOXC1, FRYL, FXYD2, GABRG3, GALNTL6, GAPT, GDAP2, GDPGP1, GEN1, GGA1, GIMAP1, GNG12, GOLGA7, GON4L, GPRC6A, GPRIN3, GRIA3, GRK5, GTF2H5, HAPSTR1, HAVCR2, HDAC9, HDGFL3, HDX, HEATR4, HECTD1, HECTD2, HFM1, HIF3A, HILPDA, HNRNPD, HNRNPDL, HNRNPK, HOMER2, HSH2D, HSP90AB1, HSPA4L, HSPA6, HTRA4, IDH1, IK, IL12RB1, IL31RA, INPP5A, INPP5B, INPP5D, IREB2, ITGA1, ITGA11, ITGA9, ITGAL, ITGB1, ITGB2, ITGBL1, ITIH5, JAK2, JPH1, KAT7, KDM4B, KDM4C, KLHL27, KLHL4, KLHL40, KLHL6, LEPR, LGALS3, LIG3, LIMS1, LMO7, LPGAT1, LRCH3, LRRC25, LRRK1, LSMEM1, LYNX1, MACROD2, MAGEE1, MAP3K20, MARCKSL1, MARK1, MATR3, MBD1, MCPH1, MCRIP2, MCTP1, MED25, MEIS1, MIA3, MIER1, MINDY3, MLEC, MLLT6, MMP14, MMP21, MPP7, MPV17L, MROH2A, MRTFB, MS4A4A, MSRB3, MTMR11, MTUS2, MYCBP2, MYH11, MYLK, MYO18B, MYO1D, NAGA, NAP1L1, NAP1L4, NEGR1, NEXN, NFE2L2, NFIA, NFS1, NHERF4, NLRC4, NPM1, NR5A2, NRP1, NRP2, NTRK3, OAZ1, OGDH, OSCAR, OSGIN2, OTUD7B, PACSIN2, PADI2, PALM2AKAP2, PARP15, PAX8, PCDH10, PCNP, PDE12, PDE1A, PDE8B, PDHA1, PDLIM7, PECAM1, PELO, PGC, PGLYRP3, PHLDB3, PIEZO1, PIEZO2, PIGX, PIK3AP1, PIK3C3, PIK3R6, PLD5, PLEKHG2, PNN, POSTN, PPFIA2, PPHLN1, PPIP5K1, PPP1R11, PPP1R21, PPP2R3C, PRKAB2, PRKAR1A, PRPSAP1, PRR5L, PRSS36, PRUNE2, PTBP2, PTGES3, PTGIR, PTPN21, PTPRF, PTPRO, RAB34, RAB42, RAD21, RAP1A, RBBP6, RBM18, RBPMS, RCBTB2, RECK, RGS5, RHEB, RHOA, RHOB, RNF157, RPL19, RPL27, RPL30, RPL37, RPRD1A, RPS10, RSPO2, S1PR3, SAE1, SAMSN1, SBDS, SCARB1, SCIN, SELENOW, SETD6, SETMAR, SF3B2, SH2D3C, SH3KBP1, SIGLEC10, SIGLEC16, SIRPB2, SKIC3, SLAMF6, SLC12A1, SLC16A1, SLC24A4, SLC25A3, SLC25A45, SLC2A4RG, SLC30A5, SLC33A1, SLC38A10, SLC39A13, SLC39A6, SLFN13, SMIM17, SMNDC1, SMTN, SNAI3, SNED1, SNX18, SNX21, SNX25, SNX32, SOD1, SOD2, SOFU1, SPATA31E1, SPIN3, SPIRE1, SPMIP2, SPOCD1, SPP1, SPPL3, SRP14, SSBP2, SSPN, SSR2, ST3GAL3, ST6GAL2, STEAP3, STX16, SYNCRIP, SYT15, TAF10, TAF5L, TAGLN, TBC1D1, TBX18, TC2N, TGIF1, TIMD4, TMEM106A, TMEM237, TMEM272, TMEM37, TMSB15B, TPH1, TRAPPC10, TRIM52, TRNT1, TSPYL1, TTBK2, TTC23, TUBGCP3, TYMS, UBE2G2, UBE3D, UGGT2, UNC13C, USP22, UVSSA, VIL1, VIM, VMP1, VNN1, VPS13D, WARS1, WDR1, WFS1, WTAP, WWP2, YIF1B, YTHDF3, YWHAZ, ZC3H12C, ZC3H12D, ZDHHC18, ZMAT3, ZMYND11, ZNF101, ZNF114, ZNF441, ZNF512, ZNF527, ZNF638, ZNF644, ZNF655, ZNF660, ZNF785, ZNF789, ZNF831

Column: medi-97-e9832-s001.xlsx-intersection_DEGs-up
Caption: Supplemental Digital Content
Genes (111): AGTRAP, ALOX15B, ANLN, APOL6, ARHGDIB, ARL11, ASAH1, ATP6V0B, ATP6V0D2, ATP6V1H, B3GNT7, BCL2L11, C16orf54, C2, CARD16, CARD8, CCL5, CD200R1, CD300LF, CD74, CD79A, CD80, CDKN3, CELF2, CFI, CLEC7A, CLN6, CMTM6, CMTM7, COL1A1, COTL1, CTDNEP1, DNAJC5B, DNASE1L3, DOCK4, DYNLT5, FCER1G, FCRL2, FGD6, FGF7, FXYD2, GAPT, GEN1, GGA1, GIMAP1, GPRIN3, HAVCR2, HSH2D, HSPA6, HTRA4, IDH1, IL12RB1, INPP5D, ITGAL, ITGB2, KLHL6, LGALS3, LRRC25, LRRK1, MARCKSL1, MCTP1, MED25, MLEC, MMP14, MRTFB, MS4A4A, NAGA, NLRC4, NR5A2, NRP1, NRP2, OAZ1, OSCAR, PARP15, PAX8, PECAM1, PIK3AP1, PIK3R6, POSTN, PRR5L, RAB42, RNF157, SAMSN1, SCARB1, SCIN, SH2D3C, SH3KBP1, SIGLEC10, SIGLEC16, SIRPB2, SLAMF6, SOD2, SPOCD1, SPP1, SSR2, STEAP3, TAF10, TIMD4, TMEM106A, TMEM37, TRAPPC10, TUBGCP3, TYMS, VMP1, VNN1, WARS1, YIF1B, ZC3H12D, ZDHHC18, ZNF101, ZNF831

Column: medi-97-e9832-s001.xlsx-intersection_DEGs-down
Caption: Supplemental Digital Content
Genes (175): ABCD3, ACTN4, ADAMTS9, ADGRA3, AK9, AKAP12, ANO1, ARHGAP5, ARIH1, ARMC10, ARMCX4, ATL2, ATOH8, ATP10A, ATRNL1, B3GALNT2, BLTP3B, BPNT1, BTG3, C22orf39, C5orf24, C8orf34, CBFA2T2, CDH19, CDK8, CEP70, CHML, CLDND1, CLIP1, CNOT7, CNTN1, CRYZL1, CSRP1, CTNNA1, CWC27, DDX6, DESI2, DIP2C, DUSP19, ECM2, EDIL3, EEF1A1, ERC1, ESYT2, EVC2, FAM161A, FAT3, FBLIM1, FBXO8, FGF1, FHL5, FILIP1, FILIP1L, FOXC1, FRYL, GNG12, GRIA3, GRK5, GTF2H5, HDAC9, HDGFL3, HDX, HECTD2, HIF3A, HNRNPDL, HSP90AB1, HSPA4L, IK, IL31RA, INPP5A, ITGA11, ITGA9, ITGB1, ITGBL1, ITIH5, JAK2, JPH1, KAT7, KLHL27, LIG3, LMO7, LRCH3, LSMEM1, LYNX1, MACROD2, MAGEE1, MAP3K20, MARK1, MATR3, MCPH1, MEIS1, MIER1, MINDY3, MPP7, MSRB3, MTMR11, MTUS2, MYH11, MYLK, MYO18B, MYO1D, NAP1L1, NAP1L4, NEGR1, NEXN, NFIA, NTRK3, OSGIN2, OTUD7B, PACSIN2, PCNP, PDE1A, PDE8B, PDHA1, PDLIM7, PELO, PGC, PIGX, PIK3C3, PLD5, PNN, PPFIA2, PRKAB2, PRKAR1A, PRUNE2, PTBP2, PTGES3, PTGIR, PTPN21, RAP1A, RBPMS, RECK, RGS5, RHOB, RPRD1A, S1PR3, SBDS, SELENOW, SETMAR, SKIC3, SLC16A1, SLC24A4, SLC25A3, SLC39A6, SMNDC1, SMTN, SNX18, SNX21, SNX25, SOD1, SPIN3, SSBP2, SSPN, ST3GAL3, ST6GAL2, TAF5L, TAGLN, TBC1D1, TBX18, TC2N, TMEM237, TMSB15B, TPH1, TSPYL1, TTBK2, UGGT2, UNC13C, VIM, WFS1, WWP2, ZMYND11, ZNF441, ZNF512, ZNF638, ZNF644
